Paper: PMC9452532 (part 2 of 2)
Source: Rummagene, which extracts columns of genes from supplementary tables. Genes are given as human symbols even where the study used another organism, and not in the table's order.

Column: 41467_2022_32962_MOESM15_ESM.xlsx-Figure_4b-Hugo_Symbol
Genes (22): AJUBA ATP13A5 CASP8 CDKN2A CREBBP CUL3 EP300 FBXW7 IRF2BPL KEAP1 KMT2D KRT5 NFE2L2 NOTCH1 NOTCH3 PIK3CA PPFIA2 RB1 TGFBR2 TP53 ZBBX ZNF750

Column: 41467_2022_32962_MOESM15_ESM.xlsx-Figure_4c-Unnamed_8
Genes (22): CDKN2A CSMD1 DNAH5 EPPK1 EYS KMT2D LRP1B MUC16 NFE2L2 OBSCN PCLO PIK3CA PKHD1L1 REG3A RYR2 SYNE1 TDG TP53 TTN USH2A XIRP2 ZFHX4

Column: 41467_2022_32962_MOESM15_ESM.xlsx-Figure_4c-Unnamed_11
Genes (21): EP300 EPPK1 EYS FBXW7 FSIP2 MUC16 NFE2L2 OBSCN PCLO PIK3CA PKHD1L1 REG3A RYR2 SYNE1 TDG TP53 TTN USH2A XIRP2 ZFHX4 ZNF750

Column: 41467_2022_32962_MOESM15_ESM.xlsx-Figure_5a-gene
Genes (12): CDKN2A CREBBP EP300 EPPK1 FBXW7 IRF2BPL NFE2L2 OR2L8 PIK3CA TDG TGFBR2 TP53

Column: 41467_2022_32962_MOESM15_ESM.xlsx-Figure_6a-old_patients
Genes (20): ARID1A ASXL3 CCDC88C CELSR3 COL9A1 DNAH11 FBN1 ICE1 KMT2A LOXHD1 MED13 MUC17 NOTCH1 NOTCH3 PKHD1L1 PLEC RB1 SPHKAP SPTA1 XIRP2

Column: 41467_2022_32962_MOESM15_ESM.xlsx-Figure_6c-upper_part_prone
Genes (30): ACTN2 ADGRL3 ASXL3 CD1B CSMD3 DMD DMXL1 DNAH5 DSP EP300 FBXW7 FLG FMN2 FSIP2 IGSF10 IL1RAP MUC16 MUC4 NFE2L2 NOS1 NOTCH1 NOTCH3 PCLO PTCH1 PTEN PTPRB REG3A TEP1 USH2A VPS13B

Column: 41467_2022_32962_MOESM15_ESM.xlsx-Figure_6e-gene
Genes (10): ATP10D CDKN2A DCHS1 FBN2 LAMA3 MYO16 NALCN NFE2L2 PIK3CA RNF213

Column: 41467_2022_32962_MOESM15_ESM.xlsx-Figure_7c-Unnamed_1; 41467_2022_32962_MOESM15_ESM.xlsx-Figure_7c-Unnamed_9; 41467_2022_32962_MOESM15_ESM.xlsx-Figure_7f-Hugo_Symbol
Genes (8): AKAP9 CREBBP CSMD1 FREM2 KALRN NFE2L2 NRXN1 PRUNE2

Column: 41467_2022_32962_MOESM15_ESM.xlsx-sFigure_1b-Hugo_Symbol; 41467_2022_32962_MOESM15_ESM.xlsx-sFigure_5-Unnamed_0
Genes (50): ABCA13 ADGRV1 APOB CDKN2A CSMD1 CSMD3 DMD DNAH11 DNAH5 DST EP300 EYS FAM135B FAT1 FAT2 FAT3 FAT4 FBXW7 FLG FSIP2 HMCN1 KMT2C KMT2D LRP1B MACF1 MUC16 MUC4 NAV3 NEB NFE2L2 NOTCH1 NOTCH3 OBSCN PCLO PIK3CA PKHD1L1 PLEC RELN RYR2 RYR3 SI SPTA1 SYNE1 SYNE2 TP53 TTN USH2A XIRP2 ZFHX4 ZNF750

Column: 41467_2022_32962_MOESM15_ESM.xlsx-sFigure_6c-gene
Genes (8): DOCK6 KAT6B NALF1 NRXN1 PRUNE2 TACC2 TMEM132C ZNF721

Column: 41467_2022_32962_MOESM11_ESM.xlsx-Sheet1-gene1; 41467_2022_32962_MOESM11_ESM.xlsx-Sheet1-gene2
Caption: The mutational interaction analysis indicated mutually exclusive patterns in EP300 to CDKN2A (OR = 0.5**8**)  Supplementary Data 8
Genes (500): ABCA13 ABCA4 ABCB5 ABCC9 ACACB ACAN ADAMTS12 ADAMTS16 ADAMTS18 ADAMTS20 ADAMTSL1 ADCY2 ADCY8 ADGB ADGRB3 ADGRG4 ADGRL3 ADGRV1 AFF3 AHNAK AHNAK2 AJUBA AKAP13 AKAP6 AKAP9 ALMS1 ANK1 ANK2 ANK3 ANKRD11 ANKRD17 ANKRD30B APOB ARID1A ARID1B ASCC3 ASH1L ASPM ASTN1 ASXL1 ASXL3 ATG2B ATM ATP10A ATP10D ATP13A5 ATR BAP1 BIRC6 BLTP1 BOD1L1 BPTF BRCA1 BRCA2 BRINP3 BRWD3 C10orf71 C6 CACNA1A CACNA1B CACNA1C CACNA1E CACNA1H CACNA2D1 CAD CASP8 CCDC141 CDC42BPA CDH10 CDH12 CDH23 CDH6 CDH7 CDH9 CDKN2A CELSR1 CELSR2 CELSR3 CENPE CENPF CEP192 CEP295 CEP350 CFAP46 CFAP47 CFAP54 CFTR CHD6 CHD7 CHD8 CHD9 CMYA5 CNOT1 CNTN5 CNTN6 CNTNAP4 CNTNAP5 COL11A1 COL12A1 COL14A1 COL19A1 COL1A2 COL22A1 COL3A1 COL4A4 COL6A3 COL6A5 COL6A6 CPLANE1 CPS1 CREBBP CRYBG3 CSMD1 CSMD2 CSMD3 CTNNA2 CTNNA3 CTNND2 CUBN CUL3 CUL9 CUX2 DCAF4L2 DCC DCDC1 DCHS1 DCHS2 DIDO1 DLC1 DMD DMXL1 DMXL2 DNAH1 DNAH10 DNAH11 DNAH14 DNAH17 DNAH2 DNAH3 DNAH5 DNAH6 DNAH7 DNAH8 DNAH9 DNHD1 DOCK2 DOP1A DPP10 DPP6 DSCAM DSP DST DYNC1H1 DYNC2H1 DYSF EP300 EP400 EPHA5 EPHA6 EPPK1 ERBB4 ERICH3 EYS F5 FAM135B FAM47A FANCM FAT1 FAT2 FAT3 FAT4 FBN1 FBN2 FBN3 FBXW7 FCGBP FER1L6 FLG FLG2 FMN2 FN1 FNDC1 FRAS1 FREM1 FREM2 FREM3 FRY FRYL FSIP2 GNAS GOLGB1 GREB1 GRIK2 GRIN2A GRIN2B GRIN3A GRM3 HCN1 HDAC9 HEATR1 HECTD4 HECW1 HECW2 HELZ2 HERC1 HERC2 HIVEP1 HIVEP2 HMCN1 HRNR HSPG2 HTT HUWE1 HYDIN ICE1 IFT140 IGFN1 IGSF10 IRF2BPL ITPR2 ITPRID1 JMJD1C KALRN KCNT2 KDM6A KEAP1 KIAA1210 KIAA1549 KIF13B KIF1A KIF21A KIF26B KLHL1 KMT2A KMT2C KMT2D KMT2E KNDC1 KRT5 KTN1 LAMA1 LAMA2 LAMA3 LAMA4 LAMA5 LAMB4 LOXHD1 LRFN5 LRP1 LRP1B LRP2 LRRC4C LRRC7 LRRK2 LRRTM1 LRTM3 LYST MACF1 MAGEC1 MAP1A MAP2 MAST4 MDGA2 MDN1 MED1 MED12L MEGF8 MGA MGAM MKI67 MMP16 MORC1 MROH2B MTOR MUC12 MUC16 MUC17 MUC4 MUC5B MYCBP2 MYH1 MYH10 MYH13 MYH14 MYH15 MYH2 MYH4 MYH6 MYH7 MYH8 MYH9 MYLK MYO10 MYO15A MYO16 MYO18B MYO9A MYT1L NALCN NAV3 NBAS NBEA NBEAL1 NCKAP5 NCOR1 NCOR2 NEB NEXMIF NFE2L2 NIPBL NLGN1 NLRP3 NOTCH1 NOTCH2 NOTCH3 NPAP1 NRAP NRK NRXN1 NRXN2 NRXN3 NSD1 NUMA1 OBSCN OTOG OTOGL PAPPA2 PARD3 PCDH10 PCDH11X PCDH15 PCDH17 PCDH9 PCLO PCNT PCSK5 PDZD2 PEG3 PIEZO2 PIK3CA PKD1L1 PKHD1 PKHD1L1 PLCB1 PLCE1 PLCH1 PLEC PLXNA2 PLXNA4 PLXNB2 PLXND1 POLQ PPFIA2 PPP1R9A PRDM2 PRDM9 PREX2 PRKDC PRR14L PRRC2C PRUNE2 PTCH1 PTPRB PTPRD PTPRM PTPRQ PTPRS PTPRT PXDNL RASA1 RB1 REG3A RELN REV3L RGS7 RICTOR RIF1 RIMS1 RIMS2 RNF213 ROS1 RP1 RP1L1 RTL1 RUNX1T1 RYR1 RYR2 RYR3 SACS SAMD9 SAMD9L SCN11A SCN1A SCN2A SCN4A SCN9A SDK1 SDK2 SETD1B SETX SHANK1 SHANK2 SI SLC4A10 SLIT2 SLITRK3 SLITRK5 SMG1 SORCS1 SPAG17 SPATA31D1 SPEF2 SPEG SPEN SPHKAP SPTA1 SPTB SPTBN4 SRCAP SRRM2 STAB2 STARD9 SVEP1 SYNE1 SYNE2 SYTL2 SZT2 TACC2 TBCEL-TECTA TCHH TDG TDRD15 TDRD6 TENM1 TENM3 TENM4 TEP1 TET2 TEX15 TG TGFBR2 THSD7A TLN2 TMEM132C TMEM132D TNIK TNR TOGARAM1 TP53 TPR TRIO TRIOBP TRPM3 TRRAP TSPOAP1 TTC28 TTN UBR4 UBR5 UNC13C UNC5C UNC79 UNC80 USF3 USH2A USP34 UTP20 UTRN VCAN VPS13A VPS13B VPS13C VPS13D VWDE WDFY3 WDFY4 WDR17 WDR87 WNK1 XIRP2 ZBBX ZEB2 ZFHX3 ZFHX4 ZNF208 ZNF292 ZNF318 ZNF407 ZNF423 ZNF462 ZNF469 ZNF521 ZNF536 ZNF638 ZNF717 ZNF750 ZNF804A ZNF804B ZNF831 ZZEF1

Column: 41467_2022_32962_MOESM10_ESM.xlsx-Sheet1-Gene
Caption: the ESCC-META cohort, total 1888 genes mutated in more than 1% patients (Supplementary Data **7**)  Supplementary Data 7
Genes (1888): A1CF A2M A2ML1 AASDH ABCA1 ABCA10 ABCA12 ABCA13 ABCA2 ABCA3 ABCA4 ABCA5 ABCA6 ABCA7 ABCA8 ABCA9 ABCB1 ABCB11 ABCB4 ABCB5 ABCB6 ABCC10 ABCC11 ABCC3 ABCC5 ABCC8 ABCC9 ABI3BP ACACB ACAN ACE ACIN1 ACSM2A ACSM5 ACSS3 ACTN2 ADAM12 ADAM2 ADAM22 ADAM28 ADAM29 ADAMTS10 ADAMTS12 ADAMTS14 ADAMTS16 ADAMTS17 ADAMTS18 ADAMTS19 ADAMTS2 ADAMTS20 ADAMTS3 ADAMTS5 ADAMTS9 ADAMTSL1 ADAMTSL3 ADAMTSL4 ADARB2 ADCY1 ADCY10 ADCY2 ADCY5 ADCY8 ADGB ADGRA2 ADGRB1 ADGRB2 ADGRB3 ADGRF1 ADGRF5 ADGRG4 ADGRG7 ADGRL2 ADGRL3 ADGRV1 ADRA1A AEBP1 AFDN AFF2 AFF3 AFF4 AGAP1 AGBL1 AGBL3 AGBL4 AGL AGMO AGRN AHCTF1 AHNAK AHNAK2 AHR AJUBA AK5 AK9 AKAP11 AKAP12 AKAP13 AKAP3 AKAP6 AKAP8 AKAP9 ALG13 ALK ALMS1 ALPK2 ALPK3 ALS2 AMER2 AMER3 AMOT AMOTL1 AMPH ANK1 ANK2 ANK3 ANKFN1 ANKHD1 ANKIB1 ANKRD11 ANKRD12 ANKRD17 ANKRD24 ANKRD26 ANKRD30A ANKRD30B ANKRD31 ANKRD36C ANKRD44 ANKRD50 ANKS1A ANKS1B ANO1 ANO2 ANO3 ANO4 ANO5 ANO6 ANO8 AOX1 AP3S1 APAF1 APC APC2 APOB AQR AR ARAP2 ARAP3 ARFGEF1 ARFGEF2 ARFGEF3 ARHGAP21 ARHGAP29 ARHGAP30 ARHGAP31 ARHGAP33 ARHGAP35 ARHGAP39 ARHGAP44 ARHGAP5 ARHGEF1 ARHGEF11 ARHGEF17 ARHGEF18 ARHGEF4 ARID1A ARID1B ARID2 ARMC5 ARMCX5-GPRASP2 ASAP1 ASCC3 ASH1L ASPH ASPM ASTN1 ASTN2 ASXL1 ASXL2 ASXL3 ATAD2 ATAD2B ATAD3B ATAD5 ATF7IP ATG2A ATG2B ATM ATN1 ATP10A ATP10B ATP10D ATP11B ATP13A3 ATP13A5 ATP2B1 ATP7B ATP8A1 ATP8A2 ATP8B2 ATP8B4 ATR ATRN ATRNL1 ATRX ATXN1 ATXN2 AUTS2 AXDND1 BAHCC1 BAP1 BARD1 BAZ1A BAZ2B BBS9 BBX BCAN BCAS3 BCHE BCL11A BCL9 BCLAF1 BDP1 BEND2 BEND5 BICC1 BICRA BIRC6 BIVM-ERCC5 BLM BLTP1 BLTP2 BLTP3B BMPR1B BNC2 BOC BOD1L1 BPTF BRCA1 BRCA2 BRD10 BRD8 BRINP1 BRINP2 BRINP3 BRIP1 BRPF3 BRSK1 BRWD1 BRWD3 BSN BTAF1 BTBD8 C10orf71 C2CD3 C3 C6 C6orf132 C9 CABIN1 CACNA1A CACNA1B CACNA1C CACNA1D CACNA1E CACNA1F CACNA1G CACNA1H CACNA1I CACNA1S CACNA2D1 CACNB2 CAD CADM2 CADPS2 CAMKK2 CAMSAP2 CAMSAP3 CAMTA1 CAND1 CAPN6 CAPRIN2 CARD11 CARD14 CARMIL2 CASP8 CASR CASZ1 CATSPERB CATSPERG CATSPERT CBLB CCDC141 CCDC170 CCDC171 CCDC175 CCDC178 CCDC18 CCDC180 CCDC191 CCDC39 CCDC40 CCDC50 CCDC7 CCDC85A CCDC88A CCDC88B CCDC88C CCNB3 CCSER1 CD163 CD163L1 CD1B CD5L CDAN1 CDC27 CDC42BPA CDC42BPB CDC42BPG CDH10 CDH11 CDH12 CDH13 CDH18 CDH19 CDH2 CDH22 CDH23 CDH26 CDH4 CDH6 CDH7 CDH8 CDH9 CDHR2 CDK12 CDK13 CDK5RAP2 CDKN2A CECR2 CELSR1 CELSR2 CELSR3 CENPB CENPE CENPF CEP126 CEP152 CEP162 CEP170B CEP192 CEP250 CEP290 CEP295 CEP350 CFAP44 CFAP46 CFAP47 CFAP54 CFAP61 CFAP65 CFAP91 CFH CFTR CGN CGNL1 CHD1 CHD2 CHD3 CHD4 CHD5 CHD6 CHD7 CHD8 CHD9 CHEK2 CHGB CHL1 CHRD CHUK CIC CIITA CILP2 CIT CKAP5 CLASP1 CLASP2 CLASRP CLIP1 CLIP2 CLSTN2 CLTCL1 CLUH CMYA5 CNBD1 CNGB1 CNGB3 CNOT1 CNOT12 CNTN1 CNTN3 CNTN5 CNTN6 CNTNAP1 CNTNAP4 CNTNAP5 CNTRL COBL COBLL1 COG1 COL11A1 COL12A1 COL14A1 COL15A1 COL16A1 COL17A1 COL18A1 COL19A1 COL1A1 COL1A2 COL20A1 COL21A1 COL22A1 COL24A1 COL28A1 COL2A1 COL3A1 COL4A1 COL4A2 COL4A3 COL4A4 COL5A1 COL5A2 COL5A3 COL6A1 COL6A2 COL6A3 COL6A5 COL6A6 COL7A1 COL9A1 COLGALT2 COPA COPB1 CPAMD8 CPB1 CPLANE1 CPQ CPS1 CPXM1 CRACD CRB1 CRB2 CREBBP CROCC CRYBG1 CRYBG3 CRYZL2P-SEC16B CSMD1 CSMD2 CSMD3 CSPG4 CSPP1 CTCFL CTNNA2 CTNNA3 CTNND2 CTTNBP2 CUBN CUL3 CUL7 CUL9 CUX1 CUX2 CWC22 CYFIP2 CYLC1 CYLD DAAM2 DAB2 DACT1 DAPK1 DBR1 DCAF12L1 DCAF12L2 DCAF4L2 DCC DCDC1 DCHS1 DCHS2 DDX11 DDX5 DDX60 DENND2B DENND4A DENND4B DENND4C DENND5B DEPDC5 DGKB DGKG DGKK DGKZ DHX36 DHX57 DHX9 DIAPH2 DICER1 DIDO1 DIP2B DIP2C DISP1 DISP3 DLC1 DLEC1 DLG2 DLGAP1 DLGAP2 DMBT1 DMD DMXL1 DMXL2 DNAAF9 DNAH1 DNAH10 DNAH11 DNAH12 DNAH14 DNAH17 DNAH2 DNAH3 DNAH5 DNAH6 DNAH7 DNAH8 DNAH9 DNAI4 DNAJC13 DNHD1 DNMBP DOCK1 DOCK10 DOCK2 DOCK3 DOCK4 DOCK5 DOCK6 DOCK7 DOCK8 DOCK9 DOP1A DOP1B DOT1L DPP10 DPP6 DPYD DROSHA DSCAM DSCAML1 DSEL DSG1 DSP DSPP DST DTNA DYNC1H1 DYNC1I1 DYNC2H1 DYSF DZIP3 EBF3 ECE2 EDRF1 EFCAB5 EFCAB6 EFR3A EGFLAM EGFR EHBP1 EHBP1L1 EIF2AK4 EIF4G1 EIF4G3 ELAPOR2 ELFN2 EML5 ENAM ENPP1 ENPP2 EP300 EP400 EPAS1 EPB41L2 EPB41L3 EPG5 EPHA10 EPHA2 EPHA3 EPHA5 EPHA6 EPHA7 EPHB1 EPHB2 EPHB3 EPHB4 EPPK1 EPS8 ERBB2 ERBB3 ERBB4 ERC1 ERCC6 ERICH3 ESPL1 ESPNL ESRRB ESRRG EVC2 EVPL EYA1 EYS F13A1 F5 F8 FAM135A FAM135B FAM13A FAM171A1 FAM171B FAM184A FAM186A FAM193A FAM47A FAM47C FANCA FANCM FAT1 FAT2 FAT3 FAT4 FBLN2 FBN1 FBN2 FBN3 FBXL13 FBXL7 FBXO38 FBXW7 FCGBP FCRL2 FCRL3 FCRL5 FER1L5 FER1L6 FGA FGD4 FGD6 FHOD3 FIGN FLG FLG2 FLNA FLNC FLT1 FLT4 FMN1 FMN2 FN1 FNDC1 FNDC3B FNIP1 FOCAD FPGT-TNNI3K FRAS1 FREM1 FREM2 FREM3 FRG2C FRMPD1 FRMPD4 FRY FRYL FSCB FSHR FSIP2 FSTL5 GABRA2 GABRA4 GABRG1 GABRG2 GALNT13 GALNT17 GALNT8 GATA3 GBF1 GCC2 GCN1 GGN GIGYF2 GIMAP8 GLI2 GLI3 GNAS GOLGA3 GOLGA4 GOLGB1 GON4L GP2 GPATCH8 GPR156 GPR158 GPR179 GPR37 GRAMD1B GREB1 GREB1L GRIA1 GRIA2 GRIA4 GRID1 GRID2 GRIK2 GRIN2A GRIN2B GRIN3A GRIN3B GRIP1 GRM1 GRM3 GRM6 GRM7 GRM8 GSE1 GTF3C1 GUCY1A1 HACE1 HCN1 HCN4 HDAC9 HDLBP HDX HEATR1 HEATR5A HEATR5B HECTD1 HECTD4 HECW1 HECW2 HELB HELZ HELZ2 HEPH HEPHL1 HERC1 HERC2 HFM1 HGF HHIP HHIPL2 HHLA1 HIPK2 HIPK3 HIVEP1 HIVEP2 HIVEP3 HMCN1 HNF4G HRNR HSPG2 HTT HUWE1 HYDIN ICE1 IFT140 IFT172 IGF2R IGFN1 IGHMBP2 IGSF10 IGSF22 IGSF3 IGSF9B IL16 IMPG1 IMPG2 INPP4A INPPL1 INSRR INTS1 IQCN IQGAP2 IQGAP3 IQSEC1 IQUB IRF2BPL IRS4 ITGA11 ITGA4 ITGA7 ITGA8 ITGAD ITGAE ITGAL ITGAV ITGB4 ITIH2 ITIH5 ITPR1 ITPR2 ITPR3 ITPRID1 ITPRID2 ITSN1 JAG1 JAG2 JAK2 JAKMIP3 JCAD JMJD1C KALRN KANK1 KAT6A KAT6B KATNIP KCNAB1 KCNB2 KCNC2 KCND2 KCNH2 KCNH4 KCNH7 KCNH8 KCNJ3 KCNN2 KCNQ2 KCNQ3 KCNQ5 KCNT2 KCNU1 KCNV1 KDM2B KDM3A KDM5A KDM5B KDM5C KDM6A KDM6B KDR KEAP1 KHDRBS2 KIAA0586 KIAA1210 KIAA1217 KIAA1549 KIAA1549L KIDINS220 KIF13A KIF13B KIF16B KIF1A KIF1B KIF20B KIF21A KIF21B KIF26A KIF26B KIF2B KIF3B KIF4B KIF6 KIF7 KL KLHDC7A KLHL1 KLHL4 KLHL6 KMT2A KMT2B KMT2C KMT2D KMT2E KMT5B KNDC1 KNG1 KNTC1 KRT15 KRT5 KRT76 KRT8 KRTAP4-5 KTN1 L3MBTL4 LAMA1 LAMA2 LAMA3 LAMA4 LAMA5 LAMB1 LAMB3 LAMB4 LAMC1 LAMC3 LATS1 LCOR LCT LDB3 LEKR1 LEPR LFNG LGSN LILRB3 LIMCH1 LMO7 LMTK1 LMTK2 LOXHD1 LPA LPP LRBA LRFN5 LRIG2 LRIT3 LRP1 LRP12 LRP1B LRP2 LRP4 LRP5 LRP6 LRPPRC LRRC41 LRRC4C LRRC53 LRRC66 LRRC7 LRRIQ1 LRRK1 LRRK2 LRRN1 LRRN3 LRRTM1 LRRTM4 LRTM3 LTBP1 LTBP2 LTBP3 LY75 LYST MACF1 MACROD2 MAGEC1 MAGEC3 MAGI2 MAGI3 MALRD1 MAML3 MAN2A2 MAN2B2 MAP1A MAP1B MAP2 MAP3K1 MAP3K19 MAP3K21 MAP3K4 MAP3K5 MAP4 MAPK8IP3 MARCHF6 MARF1 MASP1 MASP2 MAST1 MAST2 MAST3 MAST4 MATN2 MB21D2 MBD5 MCC MCF2 MCM3AP MDGA2 MDN1 MECOM MED1 MED12 MED12L MED13 MED13L MEF2C MEFV MEGF6 MEGF8 MESP2 MGA MGAM MGAM2 MIA2 MIA3 MICAL3 MINAR1 MKI67 MLIP MME MMP16 MMRN1 MMS22L MN1 MON2 MORC1 MPDZ MRC2 MROH2A MROH2B MROH7 MROH9 MS4A14 MSH4 MSR1 MTCL1 MTCL2 MTCL3 MTMR4 MTOR MTR MTUS2 MUC12 MUC16 MUC17 MUC4 MUC5B MUC6 MVP MYBPC1 MYBPC2 MYCBP2 MYH1 MYH10 MYH11 MYH13 MYH14 MYH15 MYH2 MYH3 MYH4 MYH6 MYH7 MYH7B MYH8 MYH9 MYLK MYO10 MYO15A MYO16 MYO18A MYO18B MYO1C MYO1F MYO3A MYO5A MYO5B MYO7A MYO7B MYO9A MYO9B MYOCD MYOF MYOM1 MYOM2 MYOM3 MYPN MYRF MYT1L NAALADL2 NACAD NALCN NALF1 NAV1 NAV2 NAV3 NBAS NBEA NBEAL1 NBEAL2 NCAM2 NCAPD3 NCKAP1L NCKAP5 NCOA1 NCOA2 NCOA3 NCOA6 NCOR1 NCOR2 NDST4 NEB NECTIN3 NEFH NEK11 NELL1 NELL2 NEO1 NES NETO1 NEXMIF NF1 NFASC NFAT5 NFE2L2 NHS NHSL1 NHSL3 NID1 NIN NIPBL NKAPL NLGN1 NLRC5 NLRP11 NLRP12 NLRP14 NLRP3 NLRP4 NLRP5 NLRP8 NLRP9 NNT NOL4 NOL8 NOM1 NOS1 NOS3 NOTCH1 NOTCH2 NOTCH3 NOVA1 NPAP1 NPAS3 NPAS4 NPAT NPC1 NPC1L1 NPHP3 NPHS1 NRAP NRG1 NRG3 NRIP1 NRK NRXN1 NRXN2 NRXN3 NSD1 NSD3 NTRK3 NUMA1 NUP155 NUP188 NUP210L NUP214 NUTM1 NWD1 NWD2 NYAP1 NYAP2 OBSCN OBSL1 ODAD2 OGDHL OLFM3 OPLAH OPRM1 OR13G1 OR2L8 OR2T4 OR2T8 OR4K1 OR4S2 OR5L2 OR8K3 OTOF OTOG OTOGL OTOL1 OVCH1 OXR1 PABPC1 PAK5 PALB2 PALM2AKAP2 PAM PAPPA PAPPA2 PARD3 PARD3B PARP14 PARP4 PATJ PBRM1 PCDH1 PCDH10 PCDH11X PCDH15 PCDH17 PCDH18 PCDH20 PCDH8 PCDH9 PCDHA1 PCDHA10 PCDHA11 PCDHA12 PCDHA13 PCDHA2 PCDHA3 PCDHA5 PCDHA8 PCDHA9 PCDHAC1 PCDHB1 PCDHB11 PCDHB15 PCDHB2 PCDHB3 PCDHB4 PCDHB5 PCDHB6 PCDHB7 PCDHGA1 PCDHGA10 PCDHGA12 PCDHGA2 PCDHGA3 PCDHGA4 PCDHGA5 PCDHGA6 PCDHGA8 PCDHGB1 PCDHGB4 PCDHGB6 PCDHGB7 PCF11 PCLO PCM1 PCNT PCNX1 PCNX2 PCNX3 PCNX4 PCSK5 PDE10A PDE11A PDE1C PDE3A PDE4D PDHA2 PDILT PDS5A PDS5B PDZD2 PDZD8 PDZRN4 PEAK1 PEG3 PER1 PEX5L PGK2 PHACTR3 PHC3 PHF20L1 PHF3 PHIP PHKB PHRF1 PI4KA PIDD1 PIEZO1 PIEZO2 PIK3C2G PIK3CA PIK3CB PIK3CG PIK3R4 PIKFYVE PITPNM1 PITPNM2 PKD1 PKD1L1 PKDREJ PKHD1 PKHD1L1 PLA2R1 PLCB1 PLCB4 PLCE1 PLCG1 PLCH1 PLCL1 PLEC PLEKHA5 PLEKHA6 PLEKHG2 PLEKHG3 PLEKHG4B PLEKHH2 PLIN4 PLPPR4 PLXNA1 PLXNA2 PLXNA4 PLXNB1 PLXNB2 PLXND1 PNPLA6 PNPLA7 POLE POLQ POLR1A POLR2A POLR3A POM121L2 POSTN POU4F2 PPFIA1 PPFIA2 PPL PPP1R3A PPP1R9A PPP4R3B PRDM1 PRDM10 PRDM16 PRDM2 PRDM9 PREX1 PREX2 PRG4 PRKD1 PRKDC PROS1 PROX1 PRPF8 PRR14L PRRC2B PRRC2C PRUNE2 PRX PSME4 PTCH1 PTCH2 PTEN PTPN13 PTPN14 PTPN21 PTPRB PTPRC PTPRD PTPRF PTPRG PTPRJ PTPRM PTPRN2 PTPRO PTPRQ PTPRR PTPRS PTPRT PTPRZ1 PUM2 PXDN PXDNL PYGB PZP QRICH2 QSER1 RAB11FIP1 RAB3GAP2 RABGAP1L RADIL RAG1 RAI1 RAI14 RALGAPA1 RALGAPA2 RALGAPB RANBP2 RAPGEF2 RAPGEF3 RAPGEF6 RASA1 RASAL2 RASEF RASGRF1 RASGRF2 RB1 RB1CC1 RBBP6 RBFOX1 RBL1 RBL2 RBM19 RBM25 RBM27 RBM33 RBMXL3 RBPJ RC3H1 RECQL4 REDIC1 REG3A RELN RESF1 REV1 REV3L RFX6 RGS7 RICTOR RIF1 RIMS1 RIMS2 RIN2 RIPK4 RIPOR2 RLF RNF17 RNF213 ROBO1 ROBO2 ROBO3 ROCK1 ROCK2 ROS1 RP1 RP1L1 RPGRIP1L RPS15 RPS6KA6 RPTOR RREB1 RSF1 RTL1 RTN1 RTTN RUBCN RUNX1T1 RXFP3 RYR1 RYR2 RYR3 SACK1H SACS SALL1 SALL4 SAMD9 SAMD9L SATB2 SBF1 SBF2 SBNO1 SCAF11 SCAF4 SCAF8 SCAPER SCN10A SCN11A SCN1A SCN2A SCN3A SCN4A SCN5A SCN7A SCN8A SCN9A SCUBE1 SDK1 SDK2 SEC16A SEC24B SELP SEMA3A SEMA3D SEMA3E SEMA5A SEMA5B SEMA6D SEMG2 SENP6 SETBP1 SETD1A SETD1B SETD2 SETX SEZ6L SFI1 SFMBT2 SGIP1 SH3PXD2A SHANK1 SHANK2 SHOC1 SHPRH SHROOM3 SHROOM4 SI SIDT1 SIGLEC1 SIM1 SIN3A SIPA1L1 SIPA1L2 SIPA1L3 SLC12A1 SLC12A6 SLC13A1 SLC14A2 SLC26A7 SLC26A9 SLC39A12 SLC4A10 SLC4A4 SLC4A8 SLC5A7 SLC7A14 SLC8A1 SLC9C1 SLC9C2 SLCO1B3 SLCO1C1 SLCO5A1 SLIT1 SLIT2 SLIT3 SLITRK1 SLITRK2 SLITRK3 SLITRK4 SLITRK5 SLTM SLX4 SMAD4 SMARCA2 SMARCA4 SMARCC2 SMC1B SMC4 SMCHD1 SMG1 SMG8 SNED1 SNTG1 SON SORBS1 SORBS2 SORCS1 SORCS3 SORL1 SOX11 SOX5 SP100 SPAG1 SPAG17 SPAG9 SPAM1 SPATA16 SPATA31D1 SPATA31H1 SPEF2 SPEG SPEN SPG11 SPHKAP SPINK5 SPTA1 SPTAN1 SPTB SPTBN1 SPTBN2 SPTBN4 SPTBN5 SRCAP SRRD SRRM2 SSH2 ST18 STAB1 STAB2 STAG1 STARD9 STIL STXBP5L STYXL2 SUCO SULF1 SUPT6H SV2A SVEP1 SVIL SYBU SYCP1 SYCP2 SYNE1 SYNE2 SYNE3 SYNJ1 SYNJ2 SYT10 SYT16 SYTL2 SZT2 TACC2 TAF1 TAF1L TAF2 TANC1 TANC2 TAOK2 TARS1 TASOR2 TBC1D32 TBC1D4 TBCEL-TECTA TCF20 TCHH TDG TDRD15 TDRD5 TDRD6 TDRD9 TECPR1 TENM1 TENM2 TENM3 TENM4 TEP1 TET1 TET2 TET3 TEX14 TEX15 TG TGFBR2 THADA THBS1 THSD7A THSD7B TIAM1 TIAM2 TICRR TJP1 TLL1 TLN1 TLN2 TLR4 TMC3 TMC5 TMEM131 TMEM131L TMEM132B TMEM132C TMEM132D TMPO TMPRSS15 TMTC2 TNC TNIK TNK2 TNN TNR TNRC18 TNRC6C TNXB TOGARAM1 TOGARAM2 TONSL TOPAZ1 TOPBP1 TP53 TP63 TPO TPR TRAK1 TRANK1 TRAPPC9 TRHDE TRIM36 TRIM42 TRIM67 TRIO TRIOBP TRIP11 TRIP12 TRMT10C TRPA1 TRPC1 TRPC3 TRPC4 TRPC7 TRPM1 TRPM3 TRPM6 TRPM7 TRPS1 TRRAP TSC2 TSGA10 TSHZ1 TSHZ2 TSHZ3 TSKS TSPOAP1 TTC14 TTC21B TTC28 TTC3 TTC6 TTLL5 TTN TUBGCP6 TULP4 TUT4 TUT7 TYK2 TYR UACA UBE2O UBE3B UBE4B UBN1 UBR1 UBR2 UBR3 UBR4 UBR5 UMODL1 UNC13A UNC13C UNC5C UNC5D UNC79 UNC80 URB1 URI1 UROC1 USF3 USH2A USP13 USP24 USP25 USP29 USP34 USP35 USP42 USP43 USP47 USP54 USP7 USP9X UTP20 UTRN VAV3 VCAN VCL VEPH1 VPS13A VPS13B VPS13C VPS13D VPS8 VSIG10L VWA3B VWA5B2 VWA8 VWDE VWF WAPL WASHC5 WDFY3 WDFY4 WDR17 WDR27 WDR33 WDR49 WDR64 WDR7 WDR72 WDR87 WDR90 WIZ WNK1 WNK2 WNK4 WRN WSCD1 WSCD2 WWC2 WWP1 XIRP1 XIRP2 XKR4 XPO4 XRN1 YEATS2 YLPM1 ZAN ZBBX ZBTB20 ZBTB41 ZC3H13 ZC3H3 ZDBF2 ZEB1 ZEB2 ZFAT ZFC3H1 ZFHX2 ZFHX3 ZFHX4 ZFP28 ZFP36L2 ZFP64 ZFPM2 ZFR2 ZFYVE26 ZIC1 ZIM3 ZKSCAN5 ZNF106 ZNF107 ZNF208 ZNF236 ZNF257 ZNF268 ZNF292 ZNF318 ZNF335 ZNF337 ZNF385B ZNF407 ZNF418 ZNF420 ZNF423 ZNF429 ZNF451 ZNF462 ZNF469 ZNF471 ZNF479 ZNF496 ZNF521 ZNF528 ZNF530 ZNF534 ZNF536 ZNF541 ZNF560 ZNF568 ZNF607 ZNF608 ZNF609 ZNF610 ZNF626 ZNF638 ZNF646 ZNF665 ZNF675 ZNF714 ZNF716 ZNF717 ZNF721 ZNF726 ZNF729 ZNF730 ZNF750 ZNF804A ZNF804B ZNF814 ZNF831 ZNF835 ZNF836 ZNF844 ZNF845 ZNF850 ZNF91 ZNF99 ZNFX1 ZSWIM8 ZZEF1
